Source: Rummagene, which extracts columns of genes from supplementary tables. Genes are given as human symbols even where the study used another organism, and not in the table's order.

Genes (9): ACTB, CAT, GAPDH, NDUFB6, PGK1, SGSM3, SOD2, SQSTM1, TFAM
Column: 11357_2023_Article_810.nxml-Table_3-Primer

Genes (6): CAT, CS, SGSM3, SOD1, SQSTM1, TFAM
Column: 11357_2023_Article_810.nxml-Table_5-Participants

Paper: PMC10828287
